Paper: PMC12668613
Source: Rummagene, which extracts columns of genes from supplementary tables. Genes are given as human symbols even where the study used another organism, and not in the table's order.

Column: pone.0335767.s001.pdf-18-Cohort
Genes (8): C12orf57, C2, C3, C4A, C5, C6, C7, C9
